Paper: PMC12503689
Gene lists read by software from the paper's tables and supplementary files (Rummagene). Names were converted to human gene symbols, whatever the organism studied; row order is not kept.

Column: Supplementary_material-Suppl.1-s1.docx-0-Gene_List_for_autosomal_dominant
Genes (211): ABCC2, ACBD4, ACTR3C, ADAMTS14, ADAMTS8, ADAT3, ADHFE1, AHNAK, AKAP17A, ALG3, ALMS1, ALPK3, ALX3, AMDHD2, AMIGO3, ANKRD36, ARRB2, BAD, BFSP1, C16orf89, C7, CBX2, CENPF, CEP120, CEP250, CIMIP6, CNTN5, CNTNAP5, COQ4, CPA1, CROCC, CRYAB, CSRP1, CTSW, CUL9, CYP4Z1, DBX2, DDOST, DIAPH1, DIPK1B, DLG5, DNAAF11, DNAH5, DOCK4, DOCK7, E2F6, ECPAS, EOLA1, EPS15L1, ERMP1, ESAM, ESPL1, F13B, FAM151A, FBN1, FBN3, FBXL12, FBXO7, FGD4, GFM1, GGACT, GMPPB, GOLGA8M, GPR137, GPR179, GSE1, H3-4, HDGFL1, HIF3A, HRNR, HSPA5, HSPB2, IL22RA2, IRX1, ITGA10, ITGB2, JAKMIP2, JMJD7, JMJD7-PLA2G4B, JMJD8, KCNK4, KDF1, KDM3B, KIF17, KRT19, LIAT1, LMO7, LRRK1, LRRK2, LTBP2, LVRN, MADCAM1, MANBA, MAP3K4, MARK3, MAST2, MCUR1, MOCOS, MPP3, MST1, MUC19, MUC22, MXRA5, MYEOV, MYH13, MYO1A, MZB1, NEO1, NFXL1, NLRP3, NUDT18, OBSCN, OCA2, OOSP2, OR11G2, OR2J2, OR2L2, OR4A47, ORAI1, OXA1L, PALB2, PALMD, PARP1, PC, PCDHGA5, PCF11, PDGFRB, PEPD, PIGB, PITRM1, PLA2G4B, PLAAT3, PLAC1, PLCD3, PMFBP1, POLR2A, POU2F2, PPIP5K2, PPP6R2, PTPRA, PTPRQ, RAB34, RANBP6, RASGRF1, RASSF2, RBM11, RERE, RGL3, RGPD3, RSPH4A, RUNX3, SACK1H, SATB2, SCAPER, SCN4A, SERINC3, SFMBT2, SLC25A26, SLC26A2, SLC35G6, SLC38A8, SLCO6A1, SMIM21, SNX30, SPATA18, SPEM2, SS18L1, STK36, SUCO, SULT2A1, SZT2, TAF7L, TAL1, TAS2R16, TDRD7, TFAP2A, TJP1, TMEM229A, TNFRSF1A, TPTE, TRIM41, TRIM61, TRUB2, TTN, TUBGCP6, UFL1, UGT3A2, USF3, USP17L2, USP17L7, USP6, VARS1, VPS13D, VSIG2, WNK2, ZC3H13, ZFHX3, ZHX1, ZNF177, ZNF185, ZNF366, ZNF480, ZNF559-ZNF177, ZNF57, ZNF599, ZNF646, ZNF69, ZNF845, ZNF91, ZSCAN10, ZSWIM9

Column: Supplementary_material-Suppl.1-s1.docx-0-Gene_more_than_2_variants
Genes (15): ADAMTS14, AHNAK, ALMS1, ALPK3, CENPF, CNTNAP5, CROCC, CYP4Z1, DLG5, MUC16, RAB11FIP5, RELN, SPTB, TTN, ZNF827

Column: Supplementary_material-Suppl.1-s1.docx-0-Gene_homo_hemizygous
Genes (12): ACSS2, ARMH3, BLTP3B, DMXL2, DPP4, EIF4G2, EPG5, IRF2, ME1, SHISA9, TENM1, TNFRSF1A
